Paper: PMC7884719 (part 1 of 4)
Gene lists read by software from the paper's tables and supplementary files (Rummagene). Names were converted to human gene symbols, whatever the organism studied; row order is not kept.

Column: 41598_2021_83348_MOESM3_ESM.xlsx-combined_portrait-RPS23
Caption: = positive sign, down in depression = negative sign is provided in Supplementary Table **1**  Supplementary Table 1
Genes (965): A2M, AAGAB, AASDHPPT, AASS, ACP3, ACP6, ACTA2, ADAM30, ADAM7, ADAMTS12, ADAMTS2, ADARB2, ADCK2, ADH1B, ADIPOQ, ADORA3, ADSS1, AFF4, AFMID, AGAP1, AGGF1, AGPAT3, AGRN, AGTPBP1, AHNAK, AIF1L, AIMP1, AK9, AKAP1, AKAP14, AKAP7, AKAP8L, ALDH6A1, ALDH9A1, ALG5, ANAPC13, ANGEL1, ANGEL2, ANGPT1, ANGPTL4, ANKIB1, ANKRD13A, ANKRD18A, ANKRD35, ANKRD40, ANKZF1, ANP32A, ANP32D, ANXA10, AP4E1, AP5M1, APH1B, AQP1, AQP4, AR, ARAP2, ARHGAP32, ARHGAP39, ARID1B, ARL17B, ARRDC4, ASPA, ASPH, ASPRV1, ASXL1, ATG4C, ATM, ATP5IF1, ATP5MC2, ATP5MG, AURKAIP1, AZGP1, B4GALNT4, BARD1, BAZ2B, BBS4, BCAS1, BCKDHB, BEND7, BEST1, BEX2, BHLHE41, BIN1, BIRC5, BLOC1S6, BOK, BPHL, BRIP1, BTBD16, BTBD9, BTG4, BTNL2, BTNL9, BUB1, C10orf90, C14orf180, C15orf40, C18orf54, C19orf73, C1orf115, C1orf116, CA12, CA14, CALB1, CALD1, CALML4, CAPSL, CARNS1, CASP8, CAT, CATSPERG, CATSPERT, CAV2, CAVIN1, CBX4, CCDC102B, CCDC146, CCDC152, CCDC198, CCDC25, CCDC66, CCDC77, CCDC85A, CCDC85C, CCDC91, CCNG2, CCP110, CCR4, CD163, CD22, CD247, CD99L2, CDA, CDC42EP1, CDC42EP2, CDHR1, CDK18, CDK19, CDK5RAP2, CDKN1B, CELF1, CEP128, CEP57, CEP68, CERCAM, CETN3, CFAP210, CFTR, CHCHD2, CHD1L, CHDH, CHRNA3, CHST3, CHST6, CHURC1, CILK1, CIRBP, CLIP4, CLMN, CLXN, CNBP, CNDP1, CNDP2, CNGB1, CNNM2, CNTN2, COG8, COL9A2, COL9A3, COLGALT2, COPS9, COQ10B, COX5B, COX6C, COX7C, CPB1, CPPED1, CPSF2, CREB5, CRISP1, CRYAB, CRYL1, CSDE1, CSE1L, CSRP1, CTXN1, CUX2, CXXC4, CYBC1, CYLC1, CYP1B1, CYP46A1, CYP4B1, CYSLTR2, CYTH4, DAAM2, DAZ4, DCAF16, DCBLD1, DCK, DCP2, DCT, DCUN1D5, DDIT4L, DDN, DDX3Y, DEK, DFFB, DGKB, DHFR, DIP2B, DMKN, DMRT2, DNAAF1, DNAH1, DNAJA2, DNAJB2, DNAJC10, DNAJC12, DSN1, DSTYK, DTNB, DUSP16, DYNC1LI2, DYNLL2, DYNLRB1, DYSF, DZIP1, ECE2, ECSCR, EDDM3A, EDIL3, EEF1A1, EEF1D, EFHB, EFHD1, EFNA1, EIF1AX, EIF1AY, EIF2S3, EIF3L, EIF4G3, ELFN2, EMC2, EMP2, ENOSF1, ENPP4, ENTPD3, ENTREP1, EPB41, EPB41L2, EPCIP, ERBIN, ERICH1, ERMN, ETAA1, ETFRF1, EXOC2, EXOSC2, EXOSC6, EZHIP, EZR, FAM114A1, FAM124A, FAM161B, FAM20B, FAM219A, FAM222A, FAM50A, FANCB, FANCL, FAU, FAXDC2, FBXL5, FCRL4, FEZ1, FEZ2, FGD4, FGF2, FHAD1, FHIT, FIS1, FKRP, FLNB, FLT1, FNIP2, FOLH1, FOXN2, FOXO4, FOXP1, FOXP2, FRA10AC1, FRAT1, FSIP2, FTCD, FYB2, GAB1, GAB2, GABARAPL1, GABARAPL2, GAK, GALNT12, GALNT15, GALNT6, GARNL3, GATAD1, GCA, GGNBP2, GIMAP4, GIMAP7, GINS3, GLDN, GLYAT, GM2A, GNAI1, GOLGA7, GP5, GPD1L, GPIHBP1, GPM6A, GPR155, GPR17, GPR26, GPR6, GPR88, GRAMD2A, GSTM5, GSTZ1, GTF3C6, GYG2, H2AC6, H2AJ, H2BC5, H3-3A, H4C4, HABP4, HACD2, HECW2, HEG1, HELB, HES6, HEXIM2, HFM1, HHATL, HIP1, HIPK2, HLA-A, HMGB2, HMGN2, HNRNPDL, HOXB7, HPCAL1, HPS1, HSD11B1, HSD17B3, HSDL2, HSF2BP, HSPBAP1, HSPD1, IFI44, IFNA2, IFNAR1, IFT38, IFT74, IFT88, IGF2BP2, IGFBP5, IKBIP, IL12A, IL1RAPL1, INIP, INTS1, IPO9, IQGAP1, ITGA2, ITM2B, ITPKB, ITSN2, JAK3, JAKMIP3, JPH1, KANK1, KCNH4, KCNH7, KCNH8, KCNJ2, KCTD2, KDM4D, KDSR, KIAA1328, KIAA1755, KIAA1958, KIDINS220, KIF13B, KIF1C, KIF27, KIF6, KIZ, KLF14, KLHDC1, KLHL24, KLHL32, KLRF1, KMT2E, KNOP1, KPNA5, KPNB1, KRT19, KTN1, LACC1, LACTB2, LAMP2, LARP6, LBP, LCA5L, LCE2B, LDB3, LEPROT, LGR5, LINGO2, LMNTD1, LMOD1, LPCAT2, LPGAT1, LRIG2, LRP2, LRRC1, LRRC23, LRRC37A3, LRRC46, LRRC63, LRRCC1, LSAMP, LSM3, LSM8, LY6D, LY6H, LY86, LYPLAL1, LYZL6, LZTS2, MACROD1, MAGEA11, MAGEC2, MAGOHB, MAN1B1, MAN2A1, MAP10, MAP2K5, MAP2K7, MAP3K5, MAP6D1, MAP7, MARCKSL1, MCAM, MCCC2, MCF2L, MCM3AP, MCOLN3, MCTP2, MED26, MEIS1, MIA2, MICU3, MID1IP1, MIDEAS, MIGA1, MINDY2, MIS12, MME, MMRN1, MOBP, MOG, MPP3, MRFAP1L1, MRPL51, MSL1, MSRB2, MT-ND6, MT4, MTCL2, MTNR1A, MTURN, MVB12B, MYADML2, MYH11, MYL1, MYO18A, MYO1D, MYO9A, MYO9B, MYOT, N4BP2, NAA35, NADK2, NAP1L1, NAPEPLD, NAV2, NCAPD2, NDRG1, NDUFA1, NDUFA12, NDUFA5, NDUFB3, NDUFB9, NEK7, NET1, NEXN, NIM1K, NIPAL4, NKTR, NKX6-3, NLN, NLRP1, NLRX1, NMRAL1, NPEPPS, NPHP3, NPM1, NPPC, NR1D1, NR1D2, NR2F2, NSA2, NTN1, NUCKS1, NUDCD3, NUDT2, NUMA1, ODAD2, OGFOD3, OMD, OPALIN, OPRK1, OPRL1, OPRM1, OPTN, OR10A3, OR1G1, OR1Q1, OR2H1, OR3A1, OR3A3, OR51B5, OSBPL5, OSGEP, OSGEPL1, P2RX7, PAAF1, PACS2, PAEP, PAF1, PAIP1, PAIP2B, PALS1, PARP16, PARP4, PAX7, PAX8, PCDHB2, PCED1A, PCMTD1, PCNX3, PCSK9, PDCD4, PDE11A, PDE1C, PDE6B, PDGFRA, PDP2, PDPN, PDZD9, PEA15, PEX1, PEX16, PF4, PF4V1, PFDN2, PFKFB1, PFKL, PFN4, PGAM5, PHACTR3, PHC2, PHF2, PHF20, PHKB, PIAS1, PIEZO2, PIGN, PIK3R2, PINK1, PIP4K2A, PITX1, PKIA, PKNOX1, PKP4, PLA2G4C, PLAAT3, PLCXD2, PLEKHB1, PLEKHG3, PLEKHH1, PLEKHM3, PLLP, PLN, PLP1, PM20D2, PNPLA6, POGK, POLK, POT1, POU4F1, PPBP, PPCDC, PPP1CB, PPP1R14A, PPP1R3A, PPP2R3A, PPP2R5C, PPWD1, PRDM14, PRDM16, PRDM4, PRDX5, PRG2, PRIMA1, PRIMPOL, PRKAB2, PRKCSH, PRODH2, PRPF40B, PRR18, PRR22, PRRG1, PRSS8, PSAT1, PSEN1, PSG4, PSIP1, PSMB5, PTPDC1, PZP, QNG1, RAB11FIP4, RAB18, RAB40B, RAD1, RAD51B, RAD9B, RALGPS1, RANBP3L, RARS2, RASA3, RASGRF2, RASL11B, RBP5, RBPJ, RCBTB1, RCN1, RDH11, RGS10, RGS3, RHBDL2, RHOQ, RIBC2, RIF1, RILPL1, RIOX2, RIT2, RMDN1, RNF13, RNF146, RNF17, RNF187, RO60, ROBO4, ROR1, RPAIN, RPL11, RPL14, RPL15, RPL18, RPL19, RPL24, RPL27, RPL30, RPL32, RPL34, RPL35A, RPL36AL, RPL37A, RPL38, RPL5, RPL7, RPL8, RPL9, RPRD1A, RPS11, RPS14, RPS16, RPS18, RPS21, RPS24, RPS25, RPS3, RPS4X, RPS6, RPS6KA5, RPS8, RRN3, RSBN1L, RTF2, RTN4, RUFY3, RUNX1T1, S100A1, S100A13, S100A9, S100B, SAMD11, SART1, SAV1, SCN1A, SCN2B, SCRG1, SCUBE2, SDC4, SDHC, SEC62, SECISBP2L, SELPLG, SEMA6A, SEPTIN4, SERPINB1, SERPINB7, SERPINI2, SESN1, SET, SETD9, SFR1, SFRP2, SFTPC, SGCD, SGK3, SH3BGRL2, SH3BP5, SH3GL3, SH3PXD2A, SH3TC2, SHROOM1, SKIC8, SKIDA1, SLAIN1, SLC16A1, SLC1A7, SLC22A1, SLC22A23, SLC25A27, SLC26A2, SLC2A1, SLC31A2, SLC35D2, SLC35E1, SLC35F5, SLC44A1, SLC46A3, SLC5A4, SLC5A7, SLC6A15, SLC6A16, SLCO1B3, SLCO1C1, SMAD1, SMAD9, SMARCC1, SMCO3, SMIM30, SMOC1, SNRPA1, SNX2, SOD1, SORBS3, SOS2, SOWAHA, SOX2, SOX8, SPAG9, SPAM1, SPDL1, SPESP1, SPINK2, SPMAP2, SPP2, SPTBN1, SPTLC2, SRP9, SSH1, ST18, STARD7, STEAP1B, STK39, STKLD1, STMN4, STRADA, STXBP3, SUPT5H, SVIP, SYCE3, SYF2, SYS1, SYT15, SYT2, SYT9, SYTL3, SYTL4, TAGLN, TAS2R39, TBC1D2B, TCEA1, TCEAL2, TCEAL3, TCEANC2, TCFL5, TCP11L2, TDRD5, TEF, TEKT2, TESK2, TEX13B, TF, TFAP2E, TGFB3, THAP6, THRA, THRSP, THSD7A, TIMM29, TIPE2, TJP2, TLCD4, TLCD5, TMC6, TMCC3, TMED1, TMEM119, TMEM123, TMEM125, TMEM139, TMEM144, TMEM160, TMEM171, TMEM204, TMEM209, TMEM230, TMEM232, TMEM254, TMEM31, TMEM39A, TMEM63A, TMEM80, TMEM87A, TMEM98, TMT1A, TNIP2, TOR1AIP2, TP53TG5, TPH2, TPM1, TPMT, TPPP, TRAFD1, TRIM31, TRIM44, TRIM8, TRIP10, TRIQK, TRIR, TRMT1L, TRNP1, TROAP, TSGA10, TSHR, TSNARE1, TSPAN15, TSPAN3, TSR3, TTC32, TTC6, TTLL5, TTLL7, TTYH2, TUBB1, TULP4, TXNIP, TYSND1, UACA, UBE2E1, UBE4B, UBOX5, UBQLN4, UBXN1, UNC5CL, UNG, UPF1, UQCRQ, USF2, USP2, USP31, USP45, USP49, USP54, UTY, VAMP3, VASH2, VIL1, VRK2, VSTM2A, VWA1, WDR5B, WDR6, WIPF1, WWC2, XIAP, XPC, YPEL1, YPEL3, YPEL5, YWHAE, ZBED11, ZBTB37, ZBTB4, ZC3H10, ZC3H13, ZC3H14, ZC3H15, ZC3H7B, ZDHHC11B, ZEB2, ZFYVE16, ZKSCAN1, ZNF160, ZNF234, ZNF25, ZNF274, ZNF276, ZNF311, ZNF319, ZNF333, ZNF334, ZNF366, ZNF395, ZNF514, ZNF585A, ZNF680, ZNF682, ZNF697, ZNF704, ZNF770, ZNF783, ZNF805, ZNG1F, ZRSR2, ZSCAN30, ZXDB

Column: 41598_2021_83348_MOESM3_ESM.xlsx-combined_portrait-EGR1
Caption: = positive sign, down in depression = negative sign is provided in Supplementary Table **1**  Supplementary Table 1
Genes (989): AAK1, AARS2, ABHD2, ABLIM2, ACOT11, ACOT7, ACR, ACTB, ADAM11, ADAM17, ADAMTS1, ADAMTS3, ADAMTSL2, ADCY9, ADD2, ADGRG6, ADM, AFF2, AGFG1, AGO3, AHCYL2, AHI1, AJAP1, AK2, AKAP11, AKAP13, AKIRIN1, AKIRIN2, ALDH1A2, AMER3, AMOTL1, AMPH, ANGPT2, ANK1, ANKFY1, ANKHD1-EIF4EBP3, ANKRD11, ANKRD13D, ANKRD37, ANKRD52, ANKRD55, ANKRD6, AOPEP, AP2B1, APC, APEH, APOC1, APOLD1, APTX, ARC, ARF1, ARF4, ARG2, ARHGAP20, ARHGAP36, ARK2N, ARL10, ARL4D, ARL5B, ARPC3, ARRB1, ARSF, ASAH2B, ASAP1, ASRGL1, ATF3, ATF5, ATG2B, ATG7, ATL1, ATP1B3, ATP2A2, ATP2B2, ATP2C2, ATP6V0D1, ATP6V1C1, AUNIP, AURKA, AXL, B3GNT2, B3GNT5, BAG2, BAG3, BANP, BCAP29, BCAS2, BCL11A, BCL11B, BCL2L13, BCL6, BCL6B, BDNF, BEGAIN, BEND5, BICDL1, BID, BMP2, BORCS6, BPNT2, BRAF, BRD4, BRINP2, BRS3, BTG2, BZW1, C11orf96, C1QBP, C6orf47, C6orf62, C8orf33, CABIN1, CABP7, CACNA1D, CACNB1, CACNB2, CACNG4, CACNG5, CADPS, CADPS2, CALR, CAMK1D, CAMK1G, CARHSP1, CBARP, CBX5, CC2D1A, CCDC184, CCDC6, CCDC93, CCK, CCN1, CCN2, CCND2, CCNL1, CCNT1, CCNY, CCNYL1, CD151, CD180, CD24, CD244, CD52, CD69, CD84, CD9, CDC14A, CDC14B, CDH10, CDH11, CDK13, CDK8, CDKN1A, CDX2, CEBPD, CELF2, CELSR3, CEMIP2, CERS6, CES2, CFAP20, CFAP410, CFAP44, CFAP91, CH25H, CHGA, CHGB, CHI3L1, CHKA, CHML, CHORDC1, CHRNE, CIAO1, CITED2, CKS2, CLASP1, CLDN1, CLEC4A, CLMP, CLSTN2, CLTC, CLTRN, CLVS2, CMAS, CMIP, CMYA5, CNIH4, CNTNAP1, CNTNAP2, COA6, COL12A1, COL5A3, COMMD4, COPA, COPB1, COX18, CPD, CPLX2, CPNE5, CPNE6, CREBBP, CREM, CRH, CRYGS, CSDC2, CSMD1, CSMD2, CSN1S1, CSNK1G1, CSRNP1, CST5, CTH, CTNNAL1, CTSB, CTSC, CXCL12, CXCL14, CXCL2, CYP3A5, CYRIA, DALRD3, DCLK1, DCX, DDAH2, DDOST, DDX18, DDX27, DDX51, DDX52, DERL3, DGKZ, DHX8, DIO2, DIP2A, DIRAS2, DKK1, DLGAP2, DLGAP4, DMXL2, DNAJA4, DNAJB1, DNAJB4, DNAJB5, DNAJB6, DNAJC27, DNAL4, DNM1, DOCK4, DPH3, DPY19L1, DRD3, DSCAM, DUSP1, DUSP2, DUSP4, DUSP5, DUSP6, DYNLL1, EBP, EFHD2, EFNB2, EGFR, EGR2, EGR3, EGR4, EIF4A3, ELAVL1, ELAVL2, ELAVL4, ELOVL6, ELP5, EMC1, EMC4, EMCN, EMD, EME2, EMID1, EMP1, EMSY, ENAH, ENHO, ENO1, ENSA, ENTPD1, EPPK1, EPS15L1, ERC1, ERCC6L2, ERG28, ERP44, ERRFI1, ERVK3-1, ETS1, ETS2, ETV1, ETV3, ETV5, EXOC4, EXOC6, EXOSC10, FAABTP, FADS2, FAM131A, FAM135B, FAM219B, FAT1, FBXL14, FBXO28, FBXO33, FBXO9, FBXW7, FEZF2, FGF12, FGFR1OP2, FILIP1L, FKBP11, FLRT1, FLRT3, FNDC3A, FNDC4, FNDC9, FOS, FOSB, FOSL2, FOXRED2, FREM3, FRMD6, FSTL1, FSTL4, FUS, FYRD1, GABBR1, GABRA1, GABRA5, GABRG3, GAD2, GADD45A, GADD45B, GAL3ST4, GALNT10, GALNT11, GALNT2, GALNT9, GAR1, GATC, GBF1, GEM, GET1, GFM1, GFOD1, GFRA2, GGCX, GHSR, GIMAP1, GLS, GLYR1, GNB5, GNG4, GOLGB1, GPATCH4, GPD2, GPR183, GPR19, GPR3, GPX3, GRAMD1B, GRB10, GRIK2, GRINA, GRK5, GSK3B, GSR, GSTM1, GTF2H2C, GTF3C3, GUF1, H3C6, H4C5, HEATR4, HECTD2, HELQ, HEYL, HIVEP2, HLA-DPA1, HLA-DRB1, HM13, HMGCR, HMGCS1, HMGN4, HNRNPA2B1, HNRNPD, HOMER1, HPD, HPRT1, HR, HS3ST4, HSPA1B, HSPA5, HSPA6, HSPB1, HSPB3, HSPH1, HTR1E, HTR2C, HTR7, IDI1, IDUA, IER2, IER3, IFIT3, IFRD1, IFT22, IGF1, IGFBP3, IGHMBP2, IGIP, IGSF21, IL12RB2, ILDR2, INF2, ING2, INHBA, INPP5A, IQSEC3, IRF2BP2, IRGQ, ISG20L2, ITGA4, ITPRIPL2, ITSN1, JAG1, JAK1, JMJD1C, JUNB, KAZN, KBTBD11, KBTBD2, KCNA1, KCNB1, KCNB2, KCNC2, KCNC3, KCND3, KCNIP2, KCNIP3, KCNJ8, KCNK1, KCNMA1, KCNMB3, KCNMB4, KCNQ3, KCNV1, KCTD5, KDM5A, KHDC4, KHDRBS3, KIAA1549L, KIF1B, KIF21B, KIF5A, KIF5C, KLF12, KLF4, KLF6, KLF9, KLK7, KMO, KNDC1, KPNA2, KYAT3, LAMA4, LAMC1, LARP4, LAT2, LDHC, LDOC1, LGALS8, LGI1, LMNA, LMO4, LNPEP, LOC102724197, LONRF1, LONRF2, LPCAT4, LPXN, LRATD1, LRCH1, LRP12, LRP8, LRRC37A2, LRRN3, LYPLA1, LZTS1, MAD2L1BP, MAF, MAFG, MAGEH1, MAMLD1, MAN1A1, MANF, MAP1LC3A, MAP3K12, MAP3K13, MAPK11, MAPK1IP1L, MAPK4, MAPK8, MAPKAPK5, MAPRE3, MARK2, MAS1, MBOAT7, MCL1, MECOM, MEDAG, MEGF9, MFAP3, MIA3, MICAL2, MIDN, MINK1, MLX, MMADHC, MMD2, MMP16, MOB3A, MON1A, MOSPD1, MRAP2, MRAS, MREG, MRO, MRPS30, MRPS6, MSI2, MT1G, MTHFR, MTMR3, MTMR9, MUL1, MYO19, MYRFL, NAB2, NAP1L3, NAT9, NBEA, NCALD, NCAN, NCBP1, NCDN, NCK2, NCOA1, NCOA5, NCR3LG1, NDC1, NDFIP2, NDUFAF4, NECTIN1, NEDD9, NEGR1, NELL2, NETO1, NEUROD6, NF2, NFIL3, NHS, NIPAL2, NLGN3, NLRP2, NME7, NOL12, NOL6, NPAS2, NPAS4, NPHP4, NPTN, NPTX2, NPTXR, NR3C1, NR4A1, NR4A2, NR4A3, NRCAM, NRF1, NRP1, NRXN3, NSDHL, NTMT1, NTPCR, NUAK1, NUDT3, NUP58, NUP98, OAS1, OCA2, OGFR, OGN, OLFM1, OLFM2, OLFM3, OLR1, ONECUT2, OPCML, OSBP, OSBPL3, OSBPL6, OTUD1, P2RX2, PAK6, PAMR1, PANK2, PANX1, PARP8, PCBP1, PCBP2, PCDH11Y, PCDHB11, PCDHB4, PCSK1, PCSK2, PDE10A, PDE4A, PDE4D, PDE7B, PDK3, PDLIM2, PDLIM3, PDP1, PDS5B, PDZD2, PDZRN4, PFKFB3, PFKP, PGAP1, PGM2L1, PHF24, PHF8, PHLDB2, PIK3C3, PKIG, PLA2G5, PLCG2, PLD3, PLGLB1, PLPBP, PLPPR5, PLSCR1, PLXNA1, PLXNA2, PNRC1, POFUT2, POGLUT1, POLDIP2, POLR1C, POLR3B, POU2F2, PPARGC1B, PPFIA3, PPM1D, PPM1G, PPP1R10, PPP1R15A, PPP1R3C, PPP2R2C, PPP2R5E, PRDM1, PRELID3A, PRKAG2, PRKCA, PRKCE, PRKCH, PRKCZ, PRKD1, PRKD2, PRMT9, PRPH2, PSEN2, PSMA5, PSMB6, PTCH1, PTGFRN, PTGS2, PTPN1, PTPN2, PTPRE, PTPRN, PTPRR, PTPRS, PVR, PXDN, QSER1, QTRT2, R3HDM2, RAB15, RAB22A, RAB3C, RAB3GAP2, RANBP3, RAP1GAP2, RAPGEF2, RARB, RASD1, RBBP7, RBFOX2, RBKS, RBM14, RBM14-RBM4, RBM22, RBM3, RBMS1, RDH10, RELN, RFX3, RGS1, RGS16, RGS2, RGS4, RHBDD2, RHOJ, RIMBP2, RING1, RIOK1, RIPOR1, RLBP1, RND3, RNF150, RPF1, RPH3A, RUNX3, RXFP1, RXRG, RYBP, SAMD9, SAT1, SBK1, SCARA3, SCG2, SCG3, SCNN1A, SCYL1, SDS, SEC14L2, SEL1L3, SELE, SEMA5A, SERP1, SERPINB9, SERPIND1, SERPINE1, SERPINF1, SERPINH1, SERTAD4, SESN3, SETBP1, SETD5, SEZ6, SEZ6L, SFPQ, SGIP1, SGSM2, SH3GL2, SH3RF1, SH3RF2, SHC1, SHMT2, SIDT1, SIK1, SIPA1L3, SIRAL2, SIRPA, SKI, SLAMF7, SLC16A7, SLC1A1, SLC22A8, SLC25A16, SLC25A28, SLC2A3, SLC2A8, SLC33A1, SLC35F1, SLC36A1, SLC37A4, SLC38A1, SLC39A12, SLC4A4, SLC5A3, SLC5A5, SLC6A17, SLC6A3, SLC7A6, SLC7A8, SLC9A6, SMAD3, SMARCE1, SMG7, SMIM29, SMIM7, SMN2, SMYD2, SNAP25, SNTA1, SNTB2, SNX13, SORBS1, SOSTDC1, SOX5, SPATA7, SPCS3, SPEF2, SPEN, SPMIP6, SPOCK2, SPRED1, SPRED2, SPRING1, SPRY1, SPRY2, SPRY3, SPRY4, SPTLC1, SQOR, SRGN, SRRM4, SRRT, SRSF10, SRSF3, SRSF7, SST, SSTR2, ST6GAL1, ST7L, ST8SIA4, STAC2, STAT6, STK17A, STK26, STK40, STOML2, STON2, STRBP, STRIP2, STX16, STXBP1, STYX, SULF1, SV2B, SYN1, SYN2, SYNCRIP, SYNGAP1, SYNGR1, SYNJ1, SYNPO2, SYT4, SYT7, TAF1B, TAGAP, TAL1, TAMALIN, TANK, TAPBP, TCERG1L, TCIM, TDRKH, TENT5C, TEX26, TEX30, TFEC, TFG, TGFBI, TIAM2, TIMM17A, TIMM23B, TLE4, TLR1, TM2D3, TMED2, TMEM11, TMEM120B, TMEM145, TMEM151B, TMEM158, TMEM178B, TMEM259, TMEM33, TMEM38A, TMEM50B, TMEM59L, TMEM79, TMOD3, TNFAIP1, TNFAIP3, TNFRSF12A, TNFRSF1B, TNFRSF25, TNIK, TNS3, TOB1, TOB2, TOGARAM2, TOX4, TP53BP1, TPD52, TPP1, TPP2, TRA2A, TRA2B, TRAM1, TRIB1, TRIB2, TRIM5, TRIM61, TRIM9, TRMT9B, TRO, TSTD1, TTC9B, TTYH3, TUBB4B, TUG1, UAP1, UBASH3B, UBE2C, UBE2D3, UBE2QL1, UBR4, UBXN7, UNC79, UNC80, UPF3A, UROS, USP4, USP9X, UTRN, VAMP4, VARS1, VDAC1, VEGFA, VGF, VIT, VPS16, VRK1, VTI1A, VXN, WAS, WDR1, WDR7, WIPF3, XBP1, XRN2, XYLB, XYLT1, YEATS4, YTHDC2, YY1, ZBTB20, ZBTB21, ZC3HAV1, ZDHHC23, ZDHHC5, ZER1, ZFAND2A, ZFAT, ZFC3H1, ZFP36, ZFP36L1, ZFP36L2, ZFPM2, ZFTA, ZFYVE9, ZMAT3, ZMIZ2, ZMYND11, ZMYND8, ZNF10, ZNF174, ZNF184, ZNF24, ZNF277, ZNF331, ZNF493, ZNF518B, ZNF540, ZNF544, ZNF782, ZNF804B, ZNF831, ZXDC

Column: 41598_2021_83348_MOESM3_ESM.xlsx-combined_portrait-EGR1_1
Caption: = positive sign, down in depression = negative sign is provided in Supplementary Table **1**  Supplementary Table 1
Genes (979): A2M, AAK1, ABHD2, ABLIM2, ACOT11, ACP3, ACP6, ACTA2, ADAM11, ADAM30, ADAMTS1, ADAMTS2, ADARB2, ADCK2, AFF2, AFF4, AGAP1, AGFG1, AGO3, AGRN, AGTPBP1, AHCYL2, AHI1, AIF1L, AJAP1, AK9, AKAP1, AKAP13, AKAP14, AKIRIN1, AKIRIN2, ALDH6A1, AMPH, ANGEL1, ANGEL2, ANGPT1, ANKFY1, ANKRD13A, ANKRD18A, ANKRD37, ANKRD55, ANKZF1, ANP32A, ANXA10, AOPEP, AP5M1, APC, APH1B, APOC1, APOLD1, AQP1, AR, ARC, ARF4, ARG2, ARHGAP20, ARHGAP32, ARHGAP36, ARID1B, ARL4D, ARL5B, ARRDC4, ASAP1, ASPH, ASPRV1, ATF3, ATG2B, ATL1, ATM, ATP1B3, ATP2B2, ATP2C2, ATP5IF1, AUNIP, AURKA, B4GALNT4, BAG2, BAG3, BANP, BAZ2B, BCAS2, BCL11A, BCL11B, BCL2L13, BCL6, BDNF, BEGAIN, BEND5, BICDL1, BIN1, BMP2, BOK, BPHL, BPNT2, BRINP2, BTG2, BTNL9, BZW1, C10orf90, C11orf96, C15orf40, C18orf54, C1orf115, C6orf62, CABP7, CACNA1D, CACNB2, CACNG4, CADPS, CADPS2, CALD1, CAMK1D, CAMK1G, CAPSL, CARNS1, CAT, CAVIN1, CBX4, CBX5, CCDC102B, CCDC152, CCDC77, CCDC85C, CCDC91, CCK, CCN1, CCN2, CCNL1, CCNYL1, CCP110, CCR4, CD22, CD24, CD84, CD9, CDC14B, CDC42EP2, CDHR1, CDK18, CDKN1A, CDKN1B, CDX2, CELF1, CELF2, CELSR3, CEP57, CERCAM, CERS6, CETN3, CFAP210, CFAP410, CH25H, CHKA, CHML, CHURC1, CIRBP, CITED2, CKS2, CLASP1, CLDN1, CLEC4A, CLMP, CLSTN2, CLTC, CMIP, CMYA5, CNBP, CNDP1, CNDP2, CNTNAP1, COL12A1, COL5A3, COL9A2, COL9A3, COLGALT2, COPB1, COX6C, CPB1, CPLX2, CPNE6, CREB5, CREM, CRH, CRYAB, CRYGS, CSDE1, CSMD1, CSNK1G1, CSRNP1, CST5, CTH, CTNNAL1, CUX2, CXCL14, CYP4B1, CYRIA, DAZ4, DCAF16, DCP2, DCUN1D5, DDAH2, DDIT4L, DDN, DDX18, DDX27, DDX3Y, DDX51, DDX52, DERL3, DGKB, DHFR, DHX8, DIP2B, DIRAS2, DLGAP2, DLGAP4, DMXL2, DNAJB1, DNAJB4, DNAJB5, DNAJC12, DNAJC27, DNM1, DOCK4, DRD3, DSTYK, DUSP1, DUSP2, DUSP4, DUSP5, DUSP6, DYNC1LI2, DYNLRB1, DZIP1, EDDM3A, EDIL3, EEF1D, EFHB, EFHD1, EFHD2, EFNA1, EGR2, EGR3, EGR4, EIF1AX, ELAVL2, ELAVL4, ELFN2, ELP5, EMC1, EMC2, EMCN, EME2, EMSY, ENHO, ENO1, ENPP4, ENTPD3, EPB41, EPPK1, EPS15L1, ERBIN, ERC1, ERICH1, ERMN, ERRFI1, ETAA1, ETFRF1, ETS2, ETV3, ETV5, EXOC4, EXOSC2, EXOSC6, FADS2, FAM114A1, FAM124A, FANCB, FANCL, FAT1, FAXDC2, FBXL14, FBXL5, FBXO33, FBXO9, FBXW7, FEZF2, FGF12, FHAD1, FKBP11, FKRP, FLNB, FLRT1, FNDC3A, FNDC4, FNDC9, FNIP2, FOLH1, FOS, FOSB, FOSL2, FOXO4, FOXP1, FOXP2, FRA10AC1, FRAT1, FRMD6, FSIP2, FSTL4, FTCD, FYB2, GAB1, GAB2, GABBR1, GABRA1, GAD2, GAK, GALNT10, GALNT12, GALNT15, GALNT2, GALNT6, GALNT9, GAR1, GATAD1, GCA, GEM, GET1, GFOD1, GFRA2, GGCX, GGNBP2, GIMAP4, GLDN, GLS, GLYAT, GLYR1, GM2A, GNAI1, GNB5, GNG4, GP5, GPATCH4, GPD1L, GPM6A, GPR183, GPR19, GPR3, GPR6, GPX3, GRAMD1B, GRIK2, GRK5, GSK3B, GSTM1, GSTM5, GTF2H2C, GTF3C6, GUF1, GYG2, H2AC6, H2AJ, H2BC5, H3C6, HEYL, HFM1, HIP1, HIPK2, HLA-DRB1, HM13, HMGB2, HMGCS1, HMGN2, HNRNPA2B1, HNRNPDL, HOMER1, HOXB7, HPCAL1, HSD11B1, HSD17B3, HSF2BP, HSPA1B, HSPA5, HSPA6, HSPB1, HSPB3, HTR2C, IER2, IER3, IFNAR1, IFRD1, IFT74, IGF1, IGF2BP2, IGFBP3, IGFBP5, IKBIP, IL12A, IL1RAPL1, ILDR2, INPP5A, IQGAP1, IQSEC3, IRGQ, ITGA2, ITM2B, ITPKB, ITPRIPL2, JAG1, JAK1, JUNB, KAZN, KBTBD2, KCNB2, KCND3, KCNH7, KCNH8, KCNIP2, KCNIP3, KCNK1, KCNQ3, KCNV1, KHDRBS3, KIAA1328, KIAA1549L, KIAA1755, KIF13B, KIF1B, KIF21B, KIF5A, KIF5C, KIF6, KIZ, KLF12, KLF4, KLF6, KLHDC1, KLHL32, KLK7, KMT2E, KNDC1, KNOP1, KRT19, LACC1, LAMA4, LAMC1, LBP, LDHC, LDOC1, LEPROT, LMO4, LMOD1, LOC102724197, LONRF2, LPCAT2, LPCAT4, LRCH1, LRP12, LRP8, LRRC1, LRRC46, LSM3, LYPLA1, LYPLAL1, MACROD1, MAF, MAGEA11, MAN1A1, MAN2A1, MAP2K5, MAP3K12, MAP3K5, MAP6D1, MAP7, MAPK1IP1L, MAPK4, MAPK8, MARK2, MBOAT7, MCAM, MCL1, MEDAG, MEGF9, MFAP3, MIA2, MICAL2, MID1IP1, MIDN, MIGA1, MINDY2, MIS12, MMD2, MME, MMP16, MMRN1, MOBP, MOG, MPP3, MRAP2, MRO, MRPL51, MRPS30, MRPS6, MSI2, MT-ND6, MT1G, MTNR1A, MTURN, MYL1, MYO1D, MYO9B, NADK2, NAP1L1, NAPEPLD, NCALD, NCAPD2, NCDN, NCOA5, NCR3LG1, NDC1, NDUFA1, NDUFA5, NDUFAF4, NDUFB3, NECTIN1, NEK7, NET1, NETO1, NEUROD6, NF2, NFIL3, NHS, NIM1K, NIPAL2, NIPAL4, NKX6-3, NLN, NOL12, NOL6, NPAS4, NPHP4, NPM1, NPTN, NPTX2, NPTXR, NR1D1, NR1D2, NR3C1, NR4A1, NR4A2, NR4A3, NRCAM, NRF1, NRXN3, NSA2, NUCKS1, NUDCD3, NUDT2, NUDT3, NUMA1, NUP58, NUP98, OCA2, ODAD2, ONECUT2, OPCML, OPRM1, OPTN, OR1Q1, OR2H1, OR3A1, OR51B5, OSBPL3, P2RX2, P2RX7, PAAF1, PAF1, PAIP2B, PAMR1, PANK2, PANX1, PARP4, PAX7, PCBP1, PCDHB4, PCED1A, PCMTD1, PCSK1, PCSK9, PDCD4, PDE10A, PDE1C, PDE4A, PDE4D, PDE6B, PDE7B, PDK3, PDP1, PDS5B, PDZD9, PDZRN4, PEX1, PEX16, PF4V1, PFDN2, PFKFB3, PGAP1, PHACTR3, PHF2, PHF24, PHKB, PHLDB2, PIAS1, PIEZO2, PIGN, PIP4K2A, PKIA, PKP4, PLA2G5, PLAAT3, PLCXD2, PLD3, PLEKHB1, PLLP, PLP1, PLPBP, PLXNA1, PLXNA2, PM20D2, PNRC1, POGLUT1, POLK, POU2F2, POU4F1, PPBP, PPCDC, PPM1D, PPP1R10, PPP1R15A, PPP1R3C, PPP2R2C, PPP2R5E, PPWD1, PRDM1, PRG2, PRIMPOL, PRKAB2, PRKAG2, PRKCA, PRPH2, PRR18, PRRG1, PSAT1, PSEN1, PSEN2, PSIP1, PSMA5, PSMB6, PTCH1, PTGS2, PTPDC1, PTPN2, PTPRE, PVR, PXDN, R3HDM2, RAB15, RAD51B, RAD9B, RASA3, RASGRF2, RBM22, RBM3, RBMS1, RBPJ, RCN1, RELN, RFX3, RGS1, RGS10, RGS2, RGS4, RHBDD2, RHBDL2, RHOJ, RHOQ, RIBC2, RIOX2, RIPOR1, RLBP1, RND3, RNF150, RNF17, RNF187, ROBO4, RPH3A, RPL11, RPL14, RPL15, RPL19, RPL24, RPL27, RPL32, RPL34, RPL35A, RPL5, RPL7, RPL8, RPL9, RPS11, RPS16, RPS18, RPS23, RPS25, RPS3, RPS4X, RPS6, RPS6KA5, RPS8, RRN3, RTF2, RUFY3, RXFP1, S100A13, S100A9, S100B, SAMD9, SAT1, SAV1, SBK1, SCARA3, SCG3, SCN2B, SCRG1, SDC4, SDHC, SEC14L2, SECISBP2L, SEL1L3, SELE, SEMA6A, SEPTIN4, SERP1, SERPINB9, SERPINH1, SERTAD4, SESN3, SETBP1, SETD5, SETD9, SEZ6, SEZ6L, SFR1, SFTPC, SGCD, SGIP1, SGK3, SH3GL2, SH3GL3, SH3PXD2A, SIK1, SIPA1L3, SIRAL2, SKI, SLAIN1, SLAMF7, SLC16A1, SLC16A7, SLC22A23, SLC22A8, SLC25A16, SLC25A27, SLC2A1, SLC2A3, SLC33A1, SLC35D2, SLC38A1, SLC44A1, SLC4A4, SLC5A3, SLC5A4, SLC6A15, SLC6A17, SLC7A8, SMAD3, SMAD9, SMG7, SMIM29, SMIM30, SMIM7, SMN2, SMOC1, SMYD2, SNAP25, SNRPA1, SNTB2, SORBS1, SORBS3, SOWAHA, SOX8, SPAM1, SPATA7, SPCS3, SPDL1, SPEF2, SPEN, SPESP1, SPOCK2, SPP2, SPRED1, SPRED2, SPRY1, SPRY2, SPRY3, SPRY4, SPTLC1, SPTLC2, SRGN, SRP9, SRRM4, SRSF7, SST, SSTR2, ST18, ST8SIA4, STAT6, STEAP1B, STK17A, STK39, STK40, STMN4, STXBP3, STYX, SULF1, SV2B, SVIP, SYCE3, SYF2, SYNCRIP, SYNGR1, SYNJ1, SYNPO2, SYT4, SYT7, TAF1B, TAGAP, TAGLN, TAMALIN, TBC1D2B, TCEAL2, TCEAL3, TCEANC2, TCERG1L, TCFL5, TCP11L2, TDRKH, TEF, TENT5C, TEX13B, TEX26, TF, TFG, TGFB3, THRA, TJP2, TLCD5, TMEM120B, TMEM123, TMEM125, TMEM139, TMEM144, TMEM145, TMEM158, TMEM160, TMEM171, TMEM178B, TMEM230, TMEM232, TMEM38A, TMEM50B, TMEM59L, TMEM63A, TMEM87A, TNIK, TNIP2, TOB1, TOB2, TOGARAM2, TPMT, TRA2A, TRA2B, TRIB1, TRIB2, TRIM9, TRIP10, TSGA10, TSNARE1, TSPAN3, TSR3, TSTD1, TTC32, TTLL5, TTLL7, TUBB1, TUG1, TXNIP, TYSND1, UACA, UAP1, UBASH3B, UBE2C, UBE2D3, UBE2E1, UBQLN4, UBR4, UBXN7, UNC79, UPF3A, USP2, USP31, USP4, USP45, USP54, USP9X, UTRN, UTY, VEGFA, VGF, VPS16, VTI1A, WDR1, WDR6, WDR7, WWC2, XPC, YPEL1, YTHDC2, YWHAE, ZBTB21, ZBTB37, ZBTB4, ZC3H15, ZC3H7B, ZDHHC11B, ZDHHC23, ZEB2, ZFAND2A, ZFAT, ZFC3H1, ZFP36, ZFYVE16, ZKSCAN1, ZMIZ2, ZMYND11, ZMYND8, ZNF10, ZNF160, ZNF184, ZNF24, ZNF25, ZNF274, ZNF331, ZNF333, ZNF334, ZNF366, ZNF395, ZNF514, ZNF518B, ZNF540, ZNF544, ZNF585A, ZNF682, ZNF704, ZNF770, ZNF782, ZNF805, ZNF831, ZRSR2, ZXDC
